Source: Rummagene, which extracts columns of genes from supplementary tables. Genes are given as human symbols even where the study used another organism, and not in the table's order.

Genes (8): DEFB119, DEFB121, HLA-DPA1, HLA-DPB1, HLA-E, ITPR3, MUC1, TRIM39
Column: 12876_2024_3284_MOESM1_ESM.xlsx-Table_S2-Unnamed_3

Paper: PMC11177483
